Paper: PMC7003696
Source: Rummagene, which extracts columns of genes from supplementary tables. Genes are given as human symbols even where the study used another organism, and not in the table's order.

Column: peerj-08-8456-s006.xlsx-37_stable_genes-Gene; peerj-08-8456-s007.xlsx-Sheet1-Unnamed_0
Caption: Feature gene of asthma development by machine learning  Click here for additional data file
Genes (34): ABCA13 CEMIP COMTD1 COPZ2 CPXM1 DEFA3 DNAJC1 GEM HLA-DPB1 HSD17B13 IL20RB KCNK6 KCNN4 KRT73 LGALS2 MICAL3 NANOG NCOA7 NPAP1 PCDHB9 PER2 QPRT SEMA3E SLAMF7 SLC18A2 SLC9B1 SLCO1B3 SOD2 SPP1 SYT13 SYT4 TLL1 TPO WNK4

Column: peerj-08-8456-s006.xlsx-Repeated_Random_Forest_Analysis-set_seed_69
Caption: Feature gene of asthma development by machine learning  Click here for additional data file
Genes (44): ABCA13 ARMC12 BMP7 CEMIP COMTD1 COPZ2 CPXM1 DEFA3 DNAJC1 FKBP5 GEM HLA-DPB1 HSD17B13 IL20RB KCNK6 KCNN4 KRT73 LGALS2 MEF2C MICAL3 NANOG NCOA7 NPAP1 OCA2 PCDHB9 PER2 PRKCG PRSS50 QPRT RHEX RNF182 SEMA3E SLAMF7 SLC18A2 SLC9B1 SLCO1B3 SOD2 SPP1 SYT13 SYT4 TGM7 TLL1 TPO WNK4

Column: peerj-08-8456-s006.xlsx-Repeated_Random_Forest_Analysis-set_seed_70
Caption: Feature gene of asthma development by machine learning  Click here for additional data file
Genes (46): ABCA13 ALOX15B ARL4D BOK CEMIP COMTD1 COPZ2 CPXM1 DEFA3 DNAJC1 DNASE1L3 GEM HLA-DPB1 HSD11B2 HSD17B13 IFI44 IL20RB KCNK6 KCNN4 KRT73 LGALS2 MICAL3 MISFA NANOG NCOA7 NPAP1 PCDHB9 PER2 PRKCG PRSS50 QPRT RNF182 SEMA3E SIGLEC8 SLAMF7 SLC18A2 SLC9B1 SLCO1B3 SOD2 SPP1 SYT13 SYT4 TGM7 TLL1 TPO WNK4

Column: peerj-08-8456-s006.xlsx-Repeated_Random_Forest_Analysis-set_seed_71
Caption: Feature gene of asthma development by machine learning  Click here for additional data file
Genes (46): ABCA13 ARL4D C16orf89 CEMIP COMTD1 COPZ2 CPXM1 CRABP2 DEFA3 DNAJC1 FKBP5 GEM GPR156 GUCY2F HLA-DPB1 HS3ST2 HSD17B13 IFI44 IL20RB KCNK6 KCNN4 KRT73 LGALS2 MDFI MEF2C MICAL3 NANOG NCOA7 NPAP1 PCDHB9 PER2 QPRT RHEX SACK1D SEMA3E SLAMF7 SLC18A2 SLC9B1 SLCO1B3 SOD2 SPP1 SYT13 SYT4 TLL1 TPO WNK4
